Gene lists read by software from the paper's tables and supplementary files (Rummagene). Names were converted to human gene symbols, whatever the organism studied; row order is not kept.

Genes (16): AADAT ABO B4GALT6 CAPZB DIO1 FGF7 IGFBP2 ITPK1 LHX3 MAF NFIA NR3C2 PDE10A PDE8B SYN2 VEGFA
Column: pone.0174204.s011.docx-0-Locus
Caption: * Indicates a proxy was used for the replication (**S6 Table**)  Overview of effects of known SNPs in adults and the effects identified in the discovery batch, along with the p-values from our discovery analysis.(DOCX)  Click here for additional data file

Paper: PMC5363901
